Source: Rummagene, which extracts columns of genes from supplementary tables. Genes are given as human symbols even where the study used another organism, and not in the table's order.

Genes (1723): AATF, ABCA1, ABCA2, ABCA5, ABCA7, ABCC1, ABCC4, ABCE1, ABCG1, ABHD2, ABL1, ACACB, ACBD4, ACBD7, ACSL3, ACSS1, ACSS2, ACTBL2, ACTN1, ADA, ADAM19, ADAM33, ADAMTS1, ADAMTS10, ADAMTS15, ADAMTS7, ADAMTSL1, ADAMTSL4, ADARB1, ADCY3, ADD3, ADGRF4, ADGRG1, ADGRG6, ADM, ADNP, ADSS2, AEBP1, AEN, AFF1, AGO2, AGPS, AHNAK, AIFM2, AIMP2, AJUBA, AK5, AKAP5, AKT3, ALCAM, ALDH1A3, ALDH1L1, ALDH3A2, ALDH3B1, ALDH5A1, ALDH6A1, ALDH7A1, ALG8, ALX4, AMD1, AMIGO2, AMMECR1L, AMOT, AMOTL2, AMTN, ANGPTL2, ANGPTL4, ANK1, ANKLE2, ANKMY2, ANKRD13B, ANKRD30B, ANKRD33B, ANKRD36C, ANKRD50, ANKRD52, ANO4, ANO6, ANTXR1, ANTXR2, ANXA1, ANXA11, ANXA5, ANXA8L1, AOPEP, APAF1, APBB2, APCDD1L, APEX1, APLN, APOBEC3C, APOBEC3G, ARAP3, AREL1, ARF4, ARFGAP1, ARFGAP3, ARFGEF3, ARHGAP18, ARHGAP23, ARHGAP28, ARHGAP29, ARHGAP31, ARHGAP32, ARHGAP33, ARHGAP42, ARHGEF16, ARHGEF4, ARHGEF40, ARHGEF9, ARID1B, ARL15, ARL4C, ARL6IP5, ARL8B, ARMC9, ARRB2, ARRDC1, ARSI, ASF1B, ASIC1, ASIC3, ATAD3B, ATG16L2, ATG2A, ATIC, ATP10D, ATP11B, ATP13A2, ATP13A3, ATP1B1, ATP2B1, ATP6V0E2, ATP6V1A, ATP6V1G1, ATP8B1, ATXN7L3, AUP1, AUTS2, AVPI1, AZIN2, B3GALT2, B4GALT1, B4GALT2, B4GAT1, B9D1, BAG5, BASP1, BBS2, BCAM, BCAR1, BCAT1, BCHE, BCL6, BCOR, BDKRB2, BDNF, BEND4, BEX3, BHLHE40, BIN1, BIRC3, BMP1, BMP6, BMP8B, BMPR2, BMS1, BNC1, BNIP2, BOP1, BPNT2, BRIP1, BRME1, BRPF3, BTBD19, BTBD9, BTG2, BTN3A1, BTN3A2, C11orf68, C1QL1, C1QTNF6, C1orf115, C1orf21, C2CD3, C2CD5, CA11, CAB39, CACHD1, CACNA1C, CACNB2, CAD, CADM1, CALD1, CALM3, CAMK1D, CAMK2B, CAMK2D, CAMKK2, CAMSAP1, CAMSAP2, CANX, CARNMT1, CARS1, CARS2, CAT, CAV1, CBX2, CBX3, CBX5, CCAR1, CCDC134, CCDC71L, CCDC86, CCHCR1, CCNJ, CCNY, CCT2, CCT3, CCT5, CCT6A, CD200, CD24, CD34, CD37, CD38, CD46, CD59, CD83, CDC42EP1, CDC42EP4, CDC42SE1, CDCA4, CDCP1, CDH11, CDH13, CDH2, CDH6, CDK14, CDK17, CDK18, CDKN1A, CDKN2B, CDKN2C, CDR2L, CDYL, CEACAM1, CEBPB, CEMIP2, CEP170, CEP170B, CEP78, CERCAM, CERK, CERKL, CERS4, CFL2, CFLAR, CGB8, CHAC1, CHD1, CHD7, CHN1, CHPF2, CHRNA9, CHST11, CIRBP, CIT, CITED2, CKAP4, CLCN6, CLDN11, CLDN14, CLINT1, CLIP3, CLMB, CLN8, CLPTM1L, CLSTN3, CMTM3, CNKSR3, CNOT6, CNTNAP1, CNTRL, COL12A1, COL16A1, COL18A1, COL1A1, COL27A1, COL4A1, COL4A2, COL5A1, COL5A2, COL5A3, COL6A3, COL7A1, COL8A1, COLEC12, COLGALT1, CORO1B, CORO2B, CORO6, CPA4, CPVL, CPZ, CRACDL, CRAT, CRB2, CREG1, CRISPLD1, CRLF1, CSDC2, CSMD2, CSRNP1, CSRNP2, CTDSPL, CTHRC1, CTNNA1, CTNNAL1, CTPS1, CTSB, CTSZ, CTXN1, CUL4B, CUX1, CXADR, CXCL16, CYB5A, CYB5B, CYB5D2, CYB5R5, CYBRD1, CYP1B1, CYP24A1, CYP27C1, CYP4V2, CYTH1, DAAM1, DAAM2, DAB2, DACT1, DAG1, DAPK1, DBN1, DCAF13, DCBLD1, DCDC2, DCLK1, DCN, DCUN1D4, DCUN1D5, DDAH2, DDI2, DDX10, DDX18, DDX21, DDX3X, DDX5, DDX60L, DENND2A, DENND2B, DENND3, DENND4C, DENND5B, DESI2, DGKD, DHCR24, DHFR, DHRS13, DHRS3, DHTKD1, DHX15, DHX33, DHX37, DHX9, DIMT1, DIRAS1, DIRAS3, DKC1, DKK1, DLC1, DLGAP4, DLX1, DLX2, DMKN, DMXL2, DNAJC18, DNAJC6, DNM3, DOCK10, DOCK11, DOCK2, DOCK4, DOP1B, DPH2, DPP9, DPY19L1, DPYD, DPYSL3, DRAM1, DSE, DSEL, DSG2, DSP, DTX4, DUSP4, DUSP5, DUSP6, DVL1, DVL3, DYNLRB1, DYNLT3, DYRK2, DYSF, DZIP3, E2F3, ECE1, ECT2, EDIL3, EDN1, EEF1B2, EEF2KMT, EFEMP1, EFR3A, EFTUD2, EGFR, EHD1, EIF1, EIF1AX, EIF2S1, EIF2S2, EIF3J, EIF4EBP1, EIF4G1, EIF4G2, ELFN2, ELK3, ELOVL6, ELOVL7, EMB, EML2, EML3, EML4, EMP1, ENAH, ENG, ENSA, ENTPD8, ENTR1, EPHB2, EPOP, EPS8L2, ERBB3, ERG28, ERMP1, ESM1, ETF1, ETS2, ETV6, EVI5L, EXD2, EXOC6, EXOSC5, EZR, F2RL1, FA2H, FAM111A, FAM114A1, FAM117B, FAM131B, FAM168B, FAM171B, FAM20C, FAM227A, FAM8A1, FAM91A1, FANCD2, FAP, FARP1, FASTKD4, FAT1, FAT4, FAXDC2, FBLIM1, FBN1, FBRSL1, FBXL5, FBXO32, FCF1, FCMR, FEM1B, FERMT2, FGF2, FGFRL1, FHDC1, FHIP2B, FHL1, FHL2, FHL3, FHOD3, FIG4, FIGN, FKBP11, FKBP1A, FKBP4, FLNA, FLNB, FLOT2, FLRT2, FLYWCH1, FMN2, FMNL3, FN1, FN3K, FNBP1, FNBP1L, FNDC3B, FOSB, FOSL1, FOXC2, FOXP1, FOXRED2, FOXS1, FRMD6, FRS2, FRZB, FSTL3, FSTL5, FTSJ3, FUCA1, FURIN, FUT8, FYCO1, FZD2, FZD8, GAB2, GABRE, GAD1, GADD45B, GAL, GALM, GALNT1, GALNT10, GALNT11, GALNT12, GALNT2, GAMT, GAREM2, GART, GAS7, GATA6, GATAD2A, GBE1, GCLM, GCNT2, GDF6, GDI2, GDPD5, GEM, GFOD1, GFPT2, GFUS, GGT7, GHITM, GINS2, GLE1, GLI2, GLIPR1, GLIPR2, GLIS3, GLRB, GLRX, GNA12, GNAI1, GNAQ, GNAS, GNB1, GNL3, GOLIM4, GOPC, GPAT3, GPCPD1, GPD2, GPER1, GPR161, GPR162, GPR37, GPR87, GPRC5A, GPRC5B, GPRIN1, GPSM3, GRAMD2B, GRB10, GREM1, GRHL1, GRWD1, GSDMD, GSE1, GSPT1, GTPBP4, GULP1, GVQW3, GYG2, H1-0, H2AZ1, H3C10, H6PD, HACD2, HAP1, HAPLN3, HARS1, HAUS5, HAVCR2, HDAC1, HDAC2, HDAC7, HDDC2, HDGFL3, HEATR1, HECTD4, HEG1, HERC3, HES1, HEXIM1, HGS, HIBADH, HIC1, HID1, HIF1A, HINT3, HIVEP1, HIVEP2, HK1, HMGA2, HMGB1, HMGB2, HMGB3, HMGN2, HMGXB3, HNRNPA1, HNRNPAB, HNRNPDL, HNRNPK, HNRNPM, HOXA3, HOXC4, HPCAL1, HPSE, HRH1, HS1BP3, HS3ST3A1, HSBP1L1, HSD17B7, HSP90AB1, HSP90B1, HSPA13, HSPA2, HSPA4L, HSPA5, HSPA9, HSPD1, HSPG2, HTR1D, HTRA1, HYAL2, HYOU1, IARS1, ICA1L, ID1, ID3, IDH1, IDS, IER3, IER5L, IFIT1, IFIT2, IFIT3, IFNGR2, IFRD1, IFRD2, IGF1R, IGF2BP1, IGF2BP3, IGFBP2, IGFBP3, IGFBP4, IGFN1, IKBIP, IL11, IL13RA1, IL17RD, IL18BP, IL1RAP, IL24, IL4R, IL6R, IL6ST, INAVA, INPPL1, INSYN2B, IPO5, IPO7, IQCN, IQGAP1, IRAK1, IRAK2, IRF2BP2, IRF2BPL, IRF5, IRS2, ISYNA1, ITGA11, ITGA2, ITGA3, ITGA4, ITGA5, ITGA6, ITGAV, ITGAX, ITGB1, ITGB4, ITGB5, ITGB6, ITGB8, ITPRID2, ITPRIP, ITPRIPL2, IVNS1ABP, JADE2, JAG1, JAG2, JAM2, JMJD1C, JPT1, JPT2, JUNB, JUP, KALRN, KARS1, KAT2B, KCNC4, KCNE4, KCNG1, KCNIP3, KCNJ3, KCTD11, KCTD15, KCTD16, KCTD6, KDELR2, KDM1A, KDM3A, KDM5B, KDM6B, KDM7A, KDSR, KIAA1217, KIF13B, KIF1C, KIF21A, KIF21B, KIF26B, KIF3C, KIF5A, KIFC1, KIRREL1, KIT, KITLG, KLF10, KLF16, KLF2, KLF7, KLF9, KLHL24, KLHL26, KNTC1, KPNA4, KRT80, KRT81, KSR1, KTN1, L1CAM, L3HYPDH, LAMA3, LAMA5, LAMB2, LANCL2, LAPTM4B, LARS1, LASP1, LATS2, LAYN, LBH, LDHA, LDLR, LDLRAD3, LDLRAD4, LDOC1, LEMD3, LETM1, LFNG, LHFPL2, LHX1, LIF, LIFR, LIMA1, LIMK1, LIMK2, LIMS1, LIPA, LLGL2, LMNA, LMTK1, LNPEP, LONRF2, LOX, LOXL2, LPAR1, LPAR5, LPCAT2, LPGAT1, LPIN1, LRBA, LRIG3, LRP12, LRP2BP, LRP3, LRRC15, LRRC20, LRRC59, LRRC7, LRWD1, LSS, LTBP2, LTBP3, LUZP1, LY6E, LY6K, LYAR, LYNX1, LYPD1, LYPD6, LYPD6B, MAFG, MAFK, MAGI1, MAN2A1, MANF, MANSC1, MAP1A, MAP2K1, MAP3K11, MAP3K2, MAP3K4, MAP4K5, MAP7D1, MAPK3, MAPK6, MAPK8, MAPT, MARCKS, MARCKSL1, MAT1A, MATN2, MATN3, MB21D2, MBNL2, MCAM, MCF2L, MCF2L2, MCL1, MCM2, MDFI, MDGA1, MDN1, MED13, MEGF6, MEIS2, MEST, MET, METTL1, MEX3A, MEX3B, MEX3C, MEX3D, MFAP2, MFAP4, MFSD12, MGARP, MGAT5B, MGP, MGST2, MICAL2, MICALL2, MICU3, MIDEAS, MIDN, MIF4GD, MIMS2, MINDY1, MINDY2, MKNK2, MKX, MLLT6, MLXIP, MMAB, MME, MMP1, MMP14, MMP15, MMP16, MMP2, MN1, MOB3B, MOV10L1, MPHOSPH10, MPRIP, MRAS, MRC2, MRPL15, MRPL3, MRPL42, MRTFA, MRTO4, MSLN, MT-ND2, MTA2, MTAP, MTCH1, MTDH, MTHFD1L, MTHFD2, MTMR10, MVD, MVK, MXD3, MXRA5, MYBBP1A, MYBL1, MYC, MYEF2, MYH10, MYL12B, MYO10, MYO15B, MYO18A, MYO5C, MYO6, MYOCD, MYOF, MYOZ1, NACC2, NALCN, NAMPT, NAP1L1, NARF, NARS1, NAT9, NAV1, NBEAL2, NCBP2, NCEH1, NCK2, NCLN, NCOR2, NCS1, NDRG1, NDRG3, NDST1, NDUFC1, NECTIN4, NEDD4, NEDD4L, NEDD9, NEIL3, NEK6, NEO1, NET1, NETO2, NEURL1, NFATC2, NFE2L2, NFIB, NFKBIZ, NFYA, NGRN, NHLRC3, NHSL2, NIBAN1, NIBAN2, NINL, NIP7, NIPAL3, NIPSNAP2, NKAIN1, NKAIN4, NKX3-1, NLN, NME1, NMI, NOC4L, NOLC1, NOP16, NOP56, NOTCH2, NOX4, NOXA1, NPC2, NPLOC4, NPM1, NPM3, NPR3, NQO1, NR1H3, NR3C1, NR6A1, NREP, NRG2, NRP2, NSUN2, NT5DC2, NTN4, NTPCR, NUAK1, NUAK2, NUCB2, NUCLEOLIN, NUP210, NUS1, NXN, NXT1, OAS3, OBSCN, OBSL1, OCIAD2, OCLN, ODAD2, ODF2, OGDH, OLFM2, OLFML2A, OLR1, ORAI2, OSBPL3, OTUD4, P2RX6, P4HTM, PA2G4, PABIR3, PABPC4L, PACS1, PAIP1, PALLD, PALM2AKAP2, PALS1, PANX1, PAPOLG, PAQR8, PARD3B, PARD6A, PARD6B, PARP10, PARP14, PARP4, PASK, PAWR, PBK, PBX1, PCBD1, PCDH1, PCDH18, PCGF3, PCM1, PCNX1, PCYOX1L, PCYT2, PDCD11, PDCD4, PDE10A, PDE1C, PDE4B, PDE4DIP, PDE5A, PDE7B, PDGFA, PDGFB, PDGFRB, PDLIM4, PDLIM7, PDP2, PDXK, PDZD2, PEA15, PEAR1, PEG10, PER3, PERP, PES1, PEX13, PFAS, PFKFB3, PFKP, PFN2, PGBD5, PGM2L1, PGPEP1, PGRMC2, PHC2, PHF23, PHLDB1, PHLDB2, PI4KA, PICALM, PIDD1, PIEZO2, PIGW, PIGZ, PIK3R1, PIK3R3, PITPNA, PITPNB, PITPNM1, PKDCC, PKP2, PKP3, PLA2G6, PLAT, PLAUR, PLCE1, PLCG1, PLCL1, PLCXD1, PLCXD2, PLD1, PLEK2, PLEKHA6, PLEKHA7, PLEKHH1, PLEKHH2, PLEKHO1, PLK2, PLK3, PLOD2, PLPP2, PLPP4, PLS3, PLXNB1, PLXNB2, PLXND1, PM20D2, PMEPA1, PNKD, PNMA1, PNMA2, PNO1, PODXL, POGK, POLH, POLR1G, POLR2L, POLR3D, POMT2, POSTN, PPARD, PPL, PPM1A, PPP1R13L, PPP1R14B, PPP1R3B, PPP1R3C, PPP2CA, PPP2R2B, PPP2R2C, PPP4R2, PPRC1, PRDX1, PREPL, PREX1, PRICKLE2, PRKAA2, PRKAB2, PRKCA, PRKX, PRMT1, PRNP, PROC, PRODH, PRR36, PRR5L, PRRC1, PRRC2C, PRRT3, PRSS16, PRSS23, PRUNE2, PRXL2A, PSAP, PSD3, PSIP1, PSMD2, PSME3, PSME4, PTBP1, PTGER2, PTGES, PTGIS, PTHLH, PTK2, PTK2B, PTPN11, PTPN12, PTPRE, PTPRG, PTPRH, PTPRK, PTPRM, PTPRQ, PTRH2, PTTG1IP, PUM3, PUS7, PVR, PWP2, PXDC1, PXMP4, PXN, PXYLP1, PYGL, QKI, QPCT, QPRT, RAB11FIP1, RAB1A, RAB26, RAB27B, RAB2A, RAB3D, RACGAP1, RAI1, RAI14, RALA, RALB, RALGPS1, RALGPS2, RAN, RANBP1, RAP1GAP2, RAP2A, RARA, RASA1, RASA3, RASGRP1, RASSF2, RASSF5, RB1CC1, RBM15B, RBM43, RBMS1, RCC2, RCL1, RDM1, REEP5, RELA, RETREG1, REXO2, REXO5, RFC2, RFK, RFLNB, RFX2, RGS9, RHBDL3, RHOB, RHOBTB1, RHOU, RHPN1, RIC8A, RIN1, RMND5B, RNF121, RNF144A, RNF144B, RNF150, RNF157, RNF44, RNFT2, RNH1, ROS1, RPA1, RPS6KA2, RRP12, RRP1B, RSU1, RTN1, RTN2, RUNX1, RUNX3, RUVBL1, RYK, RYR3, S100A11, S100A13, S100A16, SACK1G, SACS, SAMD10, SAMD11, SAMD12, SAMD9L, SAMHD1, SAP30, SAXO6, SBNO2, SCARB1, SCG5, SCML1, SCN8A, SCNN1A, SCNN1D, SDC1, SDC4, SEC14L2, SEC61A1, SELENOM, SEMA3A, SEMA3B, SEMA3D, SEMA3E, SEMA3F, SEMA4C, SEMA4F, SEMA5A, SEMA6D, SENP7, SERBP1, SERPINB7, SERPINE1, SERPINE2, SERTAD1, SERTAD2, SFMBT2, SGCE, SGK1, SGPL1, SGSM2, SH3GLB2, SH3KBP1, SH3PXD2A, SH3PXD2B, SH3TC1, SH3TC2, SHANK3, SHISAL1, SHLD2, SHMT1, SHMT2, SHTN1, SIAH1, SIK1, SIK2, SIM1, SIM2, SIPA1L1, SIRPA, SIX4, SKI, SKIL, SKP2, SLC12A8, SLC16A1, SLC16A14, SLC16A3, SLC16A7, SLC1A5, SLC24A1, SLC25A1, SLC25A23, SLC25A35, SLC25A37, SLC26A2, SLC27A2, SLC29A1, SLC29A2, SLC2A1, SLC2A12, SLC30A1, SLC35E3, SLC35F2, SLC38A7, SLC39A14, SLC39A6, SLC39A7, SLC3A2, SLC45A3, SLC48A1, SLC4A2, SLC4A7, SLC5A6, SLC66A3, SLC6A16, SLC6A6, SLC6A8, SLC6A9, SLC7A1, SLC7A5, SLC7A6, SLC8A1, SLC9A7, SLC9D1, SLCO4A1, SLFN11, SLFNL1, SLIT2, SLITRK5, SMAD2, SMAD7, SMARCA2, SMARCC1, SMC6, SMIM10, SMTN, SMURF1, SMURF2, SMYD3, SNAI1, SNAI2, SNN, SNRNP25, SNX25, SNX9, SOCS3, SORCS2, SOS2, SOWAHC, SOX4, SPARC, SPAST, SPATS2L, SPCS3, SPDL1, SPECC1, SPEF2, SPEG, SPEN, SPHK1, SPIN1, SPOCD1, SPOCK1, SPOPL, SPRY1, SPSB1, SPTBN1, SQLE, SRC, SRCIN1, SREBF2, SRGN, SRM, SRPRB, SRSF1, SS18, SSB, SSH1, SSH2, SSH3, SSR3, SSTR1, SSTR5, ST6GAL1, ST6GAL2, ST6GALNAC2, STAMBPL1, STAT5A, STEAP3, STK17B, STK32B, STX16, STXBP5, STXBP6, SUCLG2, SUCNR1, SULF1, SULF2, SURF4, SUSD5, SVEP1, SYBU, SYNCRIP, SYNE1, SYNE3, SYNGAP1, SYNGR1, SYT14, SYTL5, TADA3, TAF13, TAF1D, TAGLN, TAGLN2, TANC2, TARS1, TARS3, TASOR2, TAX1BP1, TBC1D16, TBC1D4, TBC1D8, TBL2, TBX1, TBX3, TCF19, TCF21, TCF3, TCF4, TCOF1, TCP11L2, TDG, TDO2, TDRKH, TEAD2, TET3, TFAP2A, TFPI2, TFRC, TGFB1, TGFBI, TGFBR1, TGFBR3, TGIF1, TGM2, THBS1, THBS2, THEM6, THOC5, THSD1, THSD4, TIMP1, TIMP2, TLCD5, TLE1, TLE3, TLE4, TLL1, TLR3, TM7SF2, TM7SF3, TM9SF3, TMCO4, TMEFF2, TMEM106B, TMEM106C, TMEM143, TMEM154, TMEM215, TMEM229B, TMEM263, TMEM268, TMEM40, TMEM43, TMEM52B, TMEM65, TMEM87B, TMT1A, TMTC1, TNC, TNFAIP2, TNFAIP6, TNFAIP8, TNFRSF11B, TNFRSF12A, TNFRSF19, TNFRSF21, TNFSF15, TNS1, TOM1L2, TP53INP2, TP53RK, TPBG, TPD52, TPI1, TPM1, TPM4, TRAF3, TRANK1, TRAPPC10, TRAPPC9, TRERF1, TRIB1, TRIB2, TRIM2, TRIM47, TRIM62, TRIO, TRIOBP, TRIP10, TRMT61A, TRNP1, TRPM2, TSC22D1, TSHZ3, TSPAN14, TSPAN4, TSPYL2, TTL, TTLL12, TTPA, TUB, TUBA1C, TUFT1, TULP4, TWNK, TXNIP, TXNRD1, UACA, UAP1, UBASH3B, UBE2B, UBE2G1, UBE2K, UBL4A, UBQLN4, UBTD1, UBXN2B, UCK2, UCN2, UCP2, UGCG, UGDH, ULK1, UNC13B, UNC5B, UPP1, USP18, USP20, USP22, USP42, USP44, UTP20, UTP25, UTRN, VARS1, VAV2, VDAC1, VDR, VEGFA, VGLL4, VIM, VKORC1L1, VMP1, VOPP1, VSIR, VWA5B2, WBP11, WBP1L, WBP2, WDFY2, WDR12, WDR35, WDR4, WDR43, WDR46, WDR6, WFS1, WHRN, WLS, WNK4, WNT2B, WNT5B, WSB2, WT1, WWC2, WWTR1, XBP1, XKR3, XPO5, XPO6, XPOT, XRN2, XYLT1, YIPF5, YKT6, YLPM1, YTHDF1, YWHAE, YWHAG, ZBED4, ZBTB2, ZBTB38, ZC3H12A, ZCCHC14, ZCCHC24, ZDHHC21, ZER1, ZFAND5, ZFP36L1, ZFP69B, ZFTA, ZFYVE28, ZMIZ1, ZMYM2, ZMYND15, ZNF146, ZNF195, ZNF219, ZNF24, ZNF250, ZNF254, ZNF281, ZNF436, ZNF467, ZNF469, ZNF48, ZNF480, ZNF532, ZNF592, ZNF620, ZNF627, ZNF672, ZNF76, ZNF92, ZSWIM4, ZYX
Column: 12964_2023_1463_MOESM2_ESM.xlsx-Activin_A_6h_24h_Venn_digram-Activin_A_6h_DESeq_Activin_A_24h_DESeq; 12964_2023_1463_MOESM3_ESM.xlsx-1816_genes-gene_id; 12964_2023_1463_MOESM3_ESM.xlsx-9_Clusters-Gene_name

Genes (325): ABCA1, ABCG1, ABHD2, ABL1, ACSL3, ADAM19, ADAMTS10, ADAMTS7, ADNP, AGO2, AKT3, AMTN, ANGPTL2, ANGPTL4, ANKRD50, ANTXR1, ANTXR2, APBB2, ARAP3, AREL1, ARF4, ARHGAP31, ARHGAP42, ARL4C, ASIC3, ATP10D, ATP13A2, ATP13A3, AZIN2, BEND4, BMP1, BTBD19, CAB39, CAMSAP1, CCDC71L, CCNJ, CD37, CDC42SE1, CDK17, CDKN1A, CDKN2B, CDR2L, CEMIP2, CEP170, CERK, CERKL, CHD1, CHD7, CHST11, CLN8, CMTM3, COL1A1, COL6A3, CORO2B, CTSZ, CYTH1, DDAH2, DDI2, DHRS3, DHX15, DHX9, DLGAP4, DLX1, DNM3, DOCK2, DOCK4, DPP9, DRAM1, DUSP6, DVL3, DYRK2, EDN1, EGFR, ELK3, EMP1, ESM1, ETV6, F2RL1, FAM114A1, FAM117B, FAM131B, FAM20C, FAP, FBLIM1, FBN1, FMNL3, FN1, FNBP1L, FNDC3B, FOXC2, FUT8, FZD8, GAS7, GDI2, GEM, GNA12, GNAQ, GNAS, GNB1, GPR161, GULP1, HDAC7, HIC1, HIF1A, HIVEP2, HMGA2, HMGXB3, HRH1, HS3ST3A1, HSP90B1, HSPA13, HTRA1, HYOU1, IDS, IER3, IFNGR2, IGF2BP1, IGFBP4, INAVA, INSYN2B, IRF2BP2, IRF2BPL, ITGA11, ITGA2, ITGA3, ITGA4, ITGA5, ITGB1, ITGB5, ITPRID2, ITPRIP, JAG1, JMJD1C, KCTD16, KDM1A, KDM5B, KDM6B, KIF21B, KIF3C, KIF5A, KIRREL1, KLF7, KPNA4, LIF, LIMK1, LPGAT1, LRIG3, LRP12, LRWD1, LTBP3, MANF, MAP2K1, MAP3K11, MAP3K4, MAP7D1, MAPK6, MARCKS, MARCKSL1, MCL1, MDGA1, MEX3A, MEX3C, MFAP2, MFAP4, MIDN, MMP14, MMP2, MPRIP, MRC2, MTDH, MYO10, NARF, NAV1, NCK2, NCOR2, NET1, NFKBIZ, NIBAN2, NKAIN4, NOTCH2, NPC2, NPR3, NREP, NT5DC2, NUAK1, OCIAD2, PACS1, PALLD, PCDH1, PCGF3, PCNX1, PDGFA, PDGFB, PDGFRB, PDLIM4, PERP, PFKFB3, PHC2, PHLDB2, PICALM, PLAT, PLAUR, PLCG1, PLEKHO1, PLK3, PLPP2, PLXNB1, PPARD, PRNP, PRR5L, PSD3, PSME4, PTK2, PTPN12, PTPRE, PXN, QKI, RAB1A, RAB2A, RAI1, RAI14, RALA, RALB, RASA1, RASA3, RB1CC1, RCC2, REXO2, RFX2, RTN2, RUNX3, RYK, S100A11, S100A13, S100A16, SACK1G, SCG5, SEC61A1, SGK1, SH3KBP1, SH3PXD2B, SIPA1L1, SIX4, SKI, SLC16A3, SLC25A37, SLC2A1, SLC2A12, SLC35F2, SLC39A7, SLC45A3, SLC6A16, SLC6A6, SLC9A7, SMURF1, SMURF2, SNAI2, SNN, SNX9, SOX4, SPATS2L, SPCS3, SPOCK1, SPOPL, SPTBN1, SSH1, SSH2, ST6GAL2, STK17B, STXBP5, SUCNR1, SULF1, SULF2, SURF4, TAX1BP1, TBC1D16, TBX1, TBX3, TCF3, TCF4, TDG, TDO2, TEAD2, TET3, TFPI2, TGFB1, THBS1, TIMP1, TIMP2, TLE1, TM9SF3, TMEM154, TMEM263, TMEM87B, TNFAIP6, TNFRSF11B, TNFSF15, TPBG, TRIB2, TRIM62, TSC22D1, TSHZ3, TSPAN14, UBASH3B, UBE2G1, UBL4A, UBTD1, UCN2, UNC5B, USP22, VDR, VGLL4, VOPP1, WSB2, WWTR1, YKT6, YLPM1, ZBTB38, ZCCHC14, ZFAND5, ZNF281, ZNF469, ZNF532, ZNF92, ZSWIM4
Column: 12964_2023_1463_MOESM3_ESM.xlsx-339_genes_in_cluster_1-Gene_name

Paper: PMC10807102 (part 2 of 2)
